Paper: PMC11395970
Gene lists read by software from the paper's tables and supplementary files (Rummagene). Names were converted to human gene symbols, whatever the organism studied; row order is not kept.

Column: 12920_2024_Article_2003.nxml-Table_1-TFs
Genes (16): BHLHA15 CEBPA CEBPB DUX4 ELF1 GZF1 IRF4 KDM5B MAFB MITF NFE2 PPARD USF1 XBP1 ZNF217 ZNF710

Column: 12920_2024_Article_2003.nxml-Table_1-TFs_1
Genes (18): ATF5 BHLHA15 CEBPA CEBPB GLMP GZF1 IKZF2 IRF4 MAFB MITF NFE2L2 PAX8 PPARD SPI1 ZBTB32 ZBTB42 ZNF581 ZNF710

Column: 12920_2024_2003_MOESM1_ESM.csv--Metagene
Genes (767): ABAT ABCA1 ABCB1 ABCD1 ABHD3 ABTB1 ACADM ACAP1 ACP5 ACTG1 ACTN4 ACTR3 ADA2 ADAM12 ADAM28 ADAM8 ADAMTS12 ADAMTS3 ADCY9 ADGRE1 ADGRE3 ADRM1 AHCYL1 AHCYL2 AHNAK AHSA1 AICDA AIF1 AIM2 AKNA AKR7A3 AKT3 ALCAM ALDH1A2 ALDH3A2 ALDH9A1 ALOX15 AMPD2 AMT ANK1 ANKRD22 ANXA5 APOBEC3A APOL3 AQP3 AQP9 ARHGAP10 ARHGAP15 ARHGAP25 ARL1 ASB2 ASGR1 ASGR2 ATIC ATM ATP10D ATP5F1A ATP5F1B ATP5MG ATP6V1A ATP6V1B2 AXL B3GALNT1 B3GALT2 B3GAT1 BACH2 BASP1 BBS12 BCL11B BCL2 BCL2L1 BCL6 BIRC3 BIRC5 BLK BMI1 BRIP1 BST1 BST2 BTN2A2 BTN3A2 BTNL8 BZW2 C1GALT1C1 C1QB C1QC C1orf162 C1orf54 C2CD4A C2CD4B C3AR1 C5AR2 C5orf15 CA2 CALD1 CAMTA1 CAPG CAPZA1 CARD8 CASP3 CASP5 CASQ1 CAVIN2 CBX6 CCDC88A CCL1 CCL13 CCL14 CCL18 CCL20 CCL21 CCL23 CCL26 CCL3L1 CCL3L3 CCL4 CCL5 CCNA1 CCNA2 CCNB1 CCR2 CCR5 CCR7 CCR9 CCT6B CD101 CD109 CD14 CD151 CD160 CD180 CD19 CD1D CD2 CD200 CD207 CD209 CD22 CD27 CD300E CD300LB CD300LF CD302 CD33 CD36 CD37 CD38 CD3D CD3E CD3G CD4 CD40 CD47 CD48 CD52 CD53 CD55 CD59 CD6 CD63 CD68 CD69 CD7 CD70 CD72 CD79B CD83 CD84 CD86 CD8A CD96 CDA CDC25C CDC5L CDC7 CDH2 CDH3 CDHR1 CDK5 CDK5R1 CDKN3 CEACAM3 CEACAM8 CEBPA CENPF CETN3 CFHR3 CFL1 CFLAR CFP CHRM3 CHST12 CHST15 CLCN5 CLEC10A CLEC17A CLEC1A CLEC4A CLEC4C CLEC5A CLEC7A CLEC9A CLIC2 CLIC3 CLTB CMA1 CMKLR1 CNPY3 CNPY4 CNR1 CNR2 COL23A1 COL4A1 COL4A4 COL5A3 COX7A2L CPA3 CPM CR2 CREB1 CREB3L4 CREB5 CRTAM CRTC2 CRTC3 CRYBB1 CSE1L CSF1 CSF1R CSF2 CSF2RA CSF3R CSNK2A2 CSRP2 CSTA CSTB CTBS CTPS1 CTSD CTSG CTSS CTSZ CXCL1 CXCR1 CXCR2 CXCR4 CXCR6 CYBB CYLD CYP27A1 CYP27B1 CYRIA CYTH1 DAB1 DAB2 DACH1 DAPK1 DAPK2 DAPP1 DARS1 DAXX DAZAP2 DBNL DCAF12 DDX17 DDX55 DEPDC5 DGKH DHFR DLC1 DLEU7 DLL4 DNAJC12 DOC2B DOCK9 DPP4 DPYD DRC2 DUSP14 DUSP2 DUSP6 DYNLL1 DYRK2 EGR3 EIF1 EIF3M EIF4A1 ELMO2 ELMOD3 EMP1 EMP3 ENC1 ENG ENPP1 ENTPD5 ERBB3 ESCO2 ETS1 EVI5 EXO1 EXOC6 EXOSC9 EZH2 F11R F12 F13A1 FABP1 FABP5 FADD FASLG FBXO30 FCAR FCER1A FCER1G FCGR1A FCGR2A FCGR2B FCGR2C FCGR3A FCGR3B FCN1 FCRL1 FCRL2 FCRL3 FCRL4 FCRL5 FCRL6 FCRLA FERMT3 FES FFAR2 FGF18 FGF2 FGF7 FKBP4 FLT3LG FN1 FOSB FOSL1 FOXP3 FPR1 FPR2 FRAT2 FRMD4A FST FSTL1 FTL FUCA1 FURIN FUT4 FUT5 FYN FZD2 FZR1 GAB3 GABARAP GASK1B GATA2 GATA3 GATM GBP3 GDE1 GEMIN6 GFPT2 GIPR GLIPR1 GLS2 GLUD1 GM2A GMPR GNAI1 GNG7 GNLY GPR137B GPR18 GPR183 GPR25 GPR27 GPR65 GPRC5C GPSM3 GPT2 GPX1 GRB2 GREM2 GRIN1 GSS GSTA4 GUSB GZMA GZMH GZMK GZMM HAL HAPLN3 HAVCR1 HDAC9 HDC HDGFL2 HELLS HEY1 HIGD1A HIVEP2 HK3 HLA-DMB HLA-DOB HLA-DPA1 HLA-DPB1 HLA-DQA1 HLA-DQA2 HLA-E HNMT HOXA1 HRH1 HS2ST1 HS3ST1 HSD11B1 HSPA4 HSPA6 HSPB6 HTR2B HUNK HVCN1 IARS1 ICAM2 ICAM3 IDH3A IFI16 IFITM2 IFT80 IGF1 IGF2 IGFBP5 IGSF6 IKZF1 IL10RB IL12A IL17A IL17C IL17F IL17RA IL17RC IL17RE IL18BP IL1RN IL21R IL23A IL26 IL2RB IL32 IL34 IL3RA IL4R IL5RA ILDR1 INKA2 INPP5F IRAG2 IRF1 ISM2 ITGA2B ITGA4 ITGA9 ITGAL ITGAM ITGB1 ITGB2 ITGB4 ITIH2 ITK IVNS1ABP KANK2 KDM4C KIF11 KIR2DL1 KIR2DL2 KIR2DL3 KIR2DS1 KIR2DS2 KIR2DS4 KIR2DS5 KIR3DL1 KIR3DL2 KIRREL3 KLF5 KLHL21 KLHL7 KLRC1 KLRF1 KLRG1 KNTC1 KRT23 KRT80 KRT86 L1CAM LAIR2 LAMC1 LAMP2 LAMP3 LCK LCORL LDB3 LGALS1 LGMN LILRA5 LILRB5 LIME1 LIPA LMNB1 LONRF3 LRP1 LRRC32 LRRC42 LSP1 LST1 LTC4S LTK MAGED1 MAK MAN1B1 MAPK7 MARCKSL1 MARCO MBP MC5R MDH1 METRNL METTL21A MFAP3L MGAM MICA MICAL3 MICB MINPP1 MLST8 MMD MMP12 MMP15 MMP25 MNDA MOCOS MPL MPZL1 MRC1 MS4A1 MS4A2 MS4A6A MSRB1 MYC MYL6B NAA16 NCAM1 NCF1 NCOA4 NCR1 NCR2 NDUFB9 NEFL NFATC2IP NFKBIA NIBAN3 NKG7 NME8 NOL11 NOS2 NOTCH3 NPL NR4A3 NRP1 NRP2 NTRK1 NUCB2 NUF2 OFD1 OGT OSBPL1A P2RX5 P2RY10 P2RY14 PARVG PDCD1 PDCD1LG2 PDCD6 PDE4B PDE6C PDGFRL PDIA4 PDPN PELO PGGHG PHLDA1 PHRF1 PIK3IP1 PILRA PKD2L2 PKM PLA2G4A PLAU PLEK PNOC PNPLA6 PORCN PQBP1 PRC1 PRDX1 PROK2 PRSS23 PSAP PSAT1 PSMC4 PTGDR2 PTGER2 PTGES2 PTGIR PTGS1 PTGS2 PTRH2 RAB1A RAB27B RAB38 RAE1 RAET1E RALB RARA RBMS3 RCSD1 RDX REPS1 RETNLB RETREG1 RGS1 RGS16 RHOA RNASE2 RNASE3 RNF125 RNF128 RNF141 RPL37A RPS24 RPS7 RPS9 RRAGD RRP12 RTKN2 RUBCN RUNX2 RYR1 S100A12 S100A4 S100A8 S100A9 SAMSN1 SAV1 SCG2 SDCBP SEC14L1 SELE SELL SELP SERTAD2 SETD7 SFXN3 SH2D6 SH3KBP1 SIGLEC1 SIGLEC10 SIGLEC14 SIGLEC5 SIGLEC6 SIGLEC7 SIGLEC8 SIGLEC9 SIK1 SIRPA SIRPG SIT1 SKAP1 SLA SLAMF9 SLC15A3 SLC18A2 SLC25A37 SLC35B3 SLC6A4 SLC7A7 SMAD4 SMCO4 SNURF SORL1 SOX5 SP100 SPCS3 SPIB SPP1 SRA1 ST3GAL6 ST8SIA4 STAB1 STAC STAP1 STAT5A STAT5B STEAP4 STX4 SYNM TACSTD2 TAGAP TAL1 TBX21 TCL1A TEX264 TFEC THBD THUMPD2 TIGIT TIMM13 TIPIN TLR8 TLR9 TMBIM6 TMED2 TMPRSS3 TNFAIP2 TNFRSF10C TNFRSF11A TNFRSF17 TNFRSF1A TNFRSF6B TNFSF14 TNIP2 TOGARAM2 TOX4 TPK1 TRADD TRAF1 TRAF3IP2 TRAT1 TREM1 TREM2 TREML1 TREML4 TRIB2 TSLP TXNIP TYRO3 UBA52 UBASH3A UBD ULBP1 UPK3A UPP1 UQCRB USP9Y VCAM1 VIM VNN1 VNN2 WIPF1 WNT5B XPO6 XRCC6 YBX2 ZAP70 ZCCHC2 ZCRB1 ZEB2

Column: 12920_2024_2003_MOESM2_ESM.xlsx-Sheet1-TF
Genes (1609): ADNP ADNP2 AEBP1 AEBP2 AHCTF1 AHDC1 AHR AHRR AIRE AKAP8 AKAP8L AKNA ALX1 ALX3 ALX4 ANHX ANKZF1 AR ARGFX ARHGAP35 ARID2 ARID3A ARID3B ARID3C ARID5A ARID5B ARNT ARNT2 ARX ASCL1 ASCL2 ASCL3 ASCL4 ASCL5 ASH1L ATF1 ATF2 ATF3 ATF4 ATF5 ATF6 ATF6B ATF7 ATMIN ATOH1 ATOH7 ATOH8 BACH1 BACH2 BARHL1 BARHL2 BARX1 BARX2 BATF BATF2 BATF3 BAZ2A BAZ2B BBX BCL11A BCL11B BCL6 BCL6B BHLHA15 BHLHA9 BHLHE22 BHLHE23 BHLHE40 BHLHE41 BMAL1 BMAL2 BNC1 BNC2 BPTF BRF2 BSX CAMTA1 CAMTA2 CARF CASZ1 CBLL2 CBX2 CC2D1A CCDC17 CDC5L CDX1 CDX2 CDX4 CEBPA CEBPB CEBPD CEBPE CEBPG CEBPZ CENPA CENPB CENPS CENPT CENPX CGGBP1 CHAMP1 CHCHD3 CIC CLOCK CPEB1 CPXCR1 CREB1 CREB3 CREB3L1 CREB3L2 CREB3L3 CREB3L4 CREB5 CREBL2 CREBZF CREM CRX CSRNP1 CSRNP2 CSRNP3 CTCF CTCFL CUX1 CUX2 CXXC1 CXXC4 CXXC5 DACH1 DACH2 DBP DBX1 DBX2 DDIT3 DEAF1 DLX1 DLX2 DLX3 DLX4 DLX5 DLX6 DMBX1 DMRT1 DMRT2 DMRT3 DMRTA1 DMRTA2 DMRTB1 DMRTC2 DMTF1 DNMT1 DNTTIP1 DOT1L DPF1 DPF3 DPRX DR1 DRAP1 DRGX DUX4 DUXA DZIP1 E2F1 E2F2 E2F3 E2F4 E2F5 E2F6 E2F7 E2F8 E4F1 EBF1 EBF2 EBF3 EBF4 EEA1 EGR1 EGR2 EGR3 EGR4 EHF ELF1 ELF2 ELF3 ELF4 ELF5 ELK1 ELK3 ELK4 EMX1 EMX2 EN1 EN2 EOMES EPAS1 ERF ERG ESR1 ESR2 ESRRA ESRRB ESRRG ESX1 ETS1 ETS2 ETV1 ETV2 ETV3 ETV3L ETV4 ETV5 ETV6 ETV7 EVX1 EVX2 FAM170A FBXL19 FERD3L FEV FEZF1 FEZF2 FIGLA FIZ1 FLI1 FLYWCH1 FOS FOSB FOSL1 FOSL2 FOXA1 FOXA2 FOXA3 FOXB1 FOXB2 FOXC1 FOXC2 FOXD1 FOXD2 FOXD3 FOXD4 FOXD4L1 FOXD4L3 FOXD4L4 FOXD4L5 FOXD4L6 FOXE1 FOXE3 FOXF1 FOXF2 FOXG1 FOXH1 FOXI1 FOXI2 FOXI3 FOXJ1 FOXJ2 FOXJ3 FOXK1 FOXK2 FOXL1 FOXL2 FOXM1 FOXN1 FOXN2 FOXN3 FOXN4 FOXO1 FOXO3 FOXO4 FOXO6 FOXP1 FOXP2 FOXP3 FOXP4 FOXQ1 FOXR1 FOXR2 FOXS1 GABPA GATA1 GATA2 GATA3 GATA4 GATA5 GATA6 GATAD2A GATAD2B GBX1 GBX2 GCM1 GCM2 GFI1 GFI1B GLI1 GLI2 GLI3 GLI4 GLIS1 GLIS2 GLIS3 GLMP GLYR1 GMEB1 GMEB2 GPBP1 GPBP1L1 GRHL1 GRHL2 GRHL3 GSC GSC2 GSX1 GSX2 GTF2B GTF2I GTF2IRD1 GTF2IRD2 GTF2IRD2B GTF3A GZF1 HAND1 HAND2 HBP1 HDX HELT HES1 HES2 HES3 HES4 HES5 HES6 HES7 HESX1 HEY1 HEY2 HEYL HHEX HIC1 HIC2 HIF1A HIF3A HINFP HIVEP1 HIVEP2 HIVEP3 HLF HLX HMBOX1 HMG20A HMG20B HMGA1 HMGA2 HMGN3 HMX1 HMX2 HMX3 HNF1A HNF1B HNF4A HNF4G HOMEZ HOXA1 HOXA10 HOXA11 HOXA13 HOXA2 HOXA3 HOXA4 HOXA5 HOXA6 HOXA7 HOXA9 HOXB1 HOXB13 HOXB2 HOXB3 HOXB4 HOXB5 HOXB6 HOXB7 HOXB8 HOXB9 HOXC10 HOXC11 HOXC12 HOXC13 HOXC4 HOXC5 HOXC6 HOXC8 HOXC9 HOXD1 HOXD10 HOXD11 HOXD12 HOXD13 HOXD3 HOXD4 HOXD8 HOXD9 HSF1 HSF2 HSF4 HSF5 HSFX1 HSFX2 HSFY1 HSFY2 IKZF1 IKZF2 IKZF3 IKZF4 IKZF5 INSM1 INSM2 IRF1 IRF2 IRF3 IRF4 IRF5 IRF6 IRF7 IRF8 IRF9 IRX1 IRX2 IRX3 IRX4 IRX5 IRX6 ISL1 ISL2 ISX JAZF1 JDP2 JRK JRKL JUN JUNB JUND KAT7 KCMF1 KCNIP3 KDM2A KDM2B KDM5B KIN KLF1 KLF10 KLF11 KLF12 KLF13 KLF14 KLF15 KLF16 KLF17 KLF2 KLF3 KLF4 KLF5 KLF6 KLF7 KLF8 KLF9 KMT2A KMT2B L3MBTL1 L3MBTL3 L3MBTL4 LBX1 LBX2 LCOR LCORL LEF1 LEUTX LHX1 LHX2 LHX3 LHX4 LHX5 LHX6 LHX8 LHX9 LIN28A LIN28B LIN54 LMX1A LMX1B LTF LYL1 MAF MAFA MAFB MAFF MAFG MAFK MAX MAZ MBD1 MBD2 MBD3 MBD4 MBD6 MBNL2 MECOM MECP2 MEF2A MEF2B MEF2C MEF2D MEIS1 MEIS2 MEIS3 MEOX1 MEOX2 MESP1 MESP2 MGA MITF MIXL1 MKX MLX MLXIP MLXIPL MNT MNX1 MSANTD1 MSANTD3 MSANTD4 MSC MSGN1 MSX1 MSX2 MTERF1 MTERF2 MTERF3 MTERF4 MTF1 MTF2 MXD1 MXD3 MXD4 MXI1 MYB MYBL1 MYBL2 MYC MYCL MYCN MYF5 MYF6 MYNN MYOD1 MYOG MYPOP MYRF MYRFL MYSM1 MYT1 MYT1L MZF1 NACC2 NAIF1 NANOG NANOGNB NANOGP8 NCOA1 NCOA2 NCOA3 NEUROD1 NEUROD2 NEUROD4 NEUROD6 NEUROG1 NEUROG2 NEUROG3 NFAT5 NFATC1 NFATC2 NFATC3 NFATC4 NFE2 NFE2L1 NFE2L2 NFE2L3 NFIA NFIB NFIC NFIL3 NFIX NFKB1 NFKB2 NFX1 NFXL1 NFYA NFYB NFYC NHLH1 NHLH2 NKRF NME2 NOBOX NOTO NPAS1 NPAS2 NPAS3 NPAS4 NR0B1 NR1D1 NR1D2 NR1H2 NR1H3 NR1H4 NR1I2 NR1I3 NR2C1 NR2C2 NR2E1 NR2E3 NR2F1 NR2F2 NR2F6 NR3C1 NR3C2 NR4A1 NR4A2 NR4A3 NR5A1 NR5A2 NR6A1 NRF1 NRL OLIG1 OLIG2 OLIG3 ONECUT1 ONECUT2 ONECUT3 OSR1 OSR2 OTP OTX1 OTX2 OVOL1 OVOL2 OVOL3 PA2G4 PATZ1 PAX1 PAX2 PAX3 PAX4 PAX5 PAX6 PAX7 PAX8 PAX9 PBX1 PBX2 PBX3 PBX4 PCGF2 PCGF6 PDX1 PEG3 PGR PHF1 PHF20 PHF21A PHOX2A PHOX2B PIN1 PITX1 PITX2 PITX3 PKNOX1 PKNOX2 PLAG1 PLAGL1 PLAGL2 PLSCR1 POGK POU1F1 POU2AF1 POU2F1 POU2F2 POU2F3 POU3F1 POU3F2 POU3F3 POU3F4 POU4F1 POU4F2 POU4F3 POU5F1 POU5F1B POU5F2 POU6F1 POU6F2 PPARA PPARD PPARG PRDM1 PRDM10 PRDM12 PRDM13 PRDM14 PRDM15 PRDM16 PRDM2 PRDM4 PRDM5 PRDM6 PRDM8 PRDM9 PREB PRMT3 PROP1 PROX1 PROX2 PRR12 PRRX1 PRRX2 PTF1A PURA PURB PURG RAG1 RARA RARB RARG RAX RAX2 RBAK RBCK1 RBPJ RBPJL RBSN REL RELA RELB REPIN1 REST REXO4 RFX1 RFX2 RFX3 RFX4 RFX5 RFX6 RFX7 RFX8 RHOXF1 RHOXF2 RHOXF2B RLF RORA RORB RORC RREB1 RUNX1 RUNX2 RUNX3 RXRA RXRB RXRG SAFB SAFB2 SALL1 SALL2 SALL3 SALL4 SATB1 SATB2 SCAND3 SCMH1 SCML4 SCRT1 SCRT2 SCX SEBOX SETBP1 SETDB1 SETDB2 SGSM2 SHOX SHOX2 SIM1 SIM2 SIX1 SIX2 SIX3 SIX4 SIX5 SIX6 SKI SKIL SKOR1 SKOR2 SLC2A4RG SMAD1 SMAD3 SMAD4 SMAD5 SMAD9 SMYD3 SNAI1 SNAI2 SNAI3 SNAPC2 SNAPC4 SNAPC5 SOHLH1 SOHLH2 SON SOX1 SOX10 SOX11 SOX12 SOX13 SOX14 SOX15 SOX17 SOX18 SOX2 SOX21 SOX3 SOX30 SOX4 SOX5 SOX6 SOX7 SOX8 SOX9 SP1 SP100 SP110 SP140 SP140L SP2 SP3 SP4 SP5 SP6 SP7 SP8 SP9 SPDEF SPEN SPI1 SPIB SPIC SPZ1 SRCAP SREBF1 SREBF2 SRF SRY ST18 STAT1 STAT2 STAT3 STAT4 STAT5A STAT5B STAT6 TAL1 TAL2 TBP TBPL1 TBPL2 TBR1 TBX1 TBX10 TBX15 TBX18 TBX19 TBX2 TBX20 TBX21 TBX22 TBX3 TBX4 TBX5 TBX6 TBXT TCF12 TCF15 TCF20 TCF21 TCF23 TCF24 TCF3 TCF4 TCF7 TCF7L1 TCF7L2 TCFL5 TEAD1 TEAD2 TEAD3 TEAD4 TEF TERB1 TERF1 TERF2 TET1 TET2 TET3 TFAP2A TFAP2B TFAP2C TFAP2D TFAP2E TFAP4 TFCP2 TFCP2L1 TFDP1 TFDP2 TFDP3 TFE3 TFEB TFEC TGIF1 TGIF2 TGIF2LX TGIF2LY THAP1 THAP10 THAP11 THAP12 THAP2 THAP3 THAP4 THAP5 THAP6 THAP7 THAP8 THAP9 THRA THRB THYN1 TIGD1 TIGD2 TIGD3 TIGD4 TIGD5 TIGD6 TIGD7 TLX1 TLX2 TLX3 TMF1 TOPORS TP53 TP63 TP73 TPRX1 TRAFD1 TRERF1 TRPS1 TSC22D1 TSHZ1 TSHZ2 TSHZ3 TTF1 TWIST1 TWIST2 UBP1 UNCX USF1 USF2 USF3 VAX1 VAX2 VDR VENTX VEZF1 VSX1 VSX2 WIZ WT1 XBP1 XPA YBX1 YBX2 YBX3 YY1 YY2 ZBED1 ZBED11 ZBED2 ZBED3 ZBED4 ZBED5 ZBED6 ZBTB1 ZBTB10 ZBTB11 ZBTB12 ZBTB14 ZBTB16 ZBTB17 ZBTB18 ZBTB2 ZBTB20 ZBTB21 ZBTB22 ZBTB24 ZBTB25 ZBTB26 ZBTB3 ZBTB32 ZBTB33 ZBTB34 ZBTB35 ZBTB37 ZBTB38 ZBTB39 ZBTB4 ZBTB40 ZBTB41 ZBTB42 ZBTB43 ZBTB44 ZBTB45 ZBTB46 ZBTB47 ZBTB48 ZBTB49 ZBTB5 ZBTB6 ZBTB7A ZBTB7B ZBTB7C ZBTB8A ZBTB8B ZBTB9 ZC3H8 ZEB1 ZEB2 ZFAT ZFHX2 ZFHX3 ZFHX4 ZFP1 ZFP14 ZFP2 ZFP28 ZFP3 ZFP30 ZFP37 ZFP41 ZFP42 ZFP57 ZFP62 ZFP64 ZFP69 ZFP69B ZFP82 ZFP90 ZFP91 ZFP92 ZFPM1 ZFPM2 ZFX ZFY ZGLP1 ZGPAT ZHX1 ZHX2 ZHX3 ZIC1 ZIC2 ZIC3 ZIC4 ZIC5 ZIK1 ZIM2 ZIM3 ZKSCAN1 ZKSCAN2 ZKSCAN3 ZKSCAN4 ZKSCAN5 ZKSCAN7 ZKSCAN8 ZMAT1 ZMAT4 ZNF10 ZNF100 ZNF101 ZNF107 ZNF112 ZNF114 ZNF117 ZNF12 ZNF121 ZNF124 ZNF132 ZNF133 ZNF134 ZNF135 ZNF136 ZNF138 ZNF14 ZNF140 ZNF141 ZNF142 ZNF143 ZNF146 ZNF148 ZNF154 ZNF155 ZNF157 ZNF16 ZNF160 ZNF165 ZNF169 ZNF17 ZNF174 ZNF175 ZNF177 ZNF18 ZNF180 ZNF181 ZNF182 ZNF184 ZNF189 ZNF19 ZNF195 ZNF197 ZNF2 ZNF20 ZNF200 ZNF202 ZNF205 ZNF207 ZNF208 ZNF211 ZNF212 ZNF213 ZNF214 ZNF215 ZNF217 ZNF219 ZNF22 ZNF221 ZNF222 ZNF223 ZNF224 ZNF225 ZNF226 ZNF227 ZNF229 ZNF23 ZNF230 ZNF232 ZNF233 ZNF234 ZNF235 ZNF236 ZNF239 ZNF24 ZNF248 ZNF25 ZNF250 ZNF251 ZNF253 ZNF254 ZNF256 ZNF257 ZNF26 ZNF260 ZNF263 ZNF264 ZNF266 ZNF267 ZNF268 ZNF273 ZNF274 ZNF275 ZNF276 ZNF277 ZNF28 ZNF280A ZNF280B ZNF280C ZNF280D ZNF281 ZNF282 ZNF283 ZNF284 ZNF285 ZNF286A ZNF287 ZNF292 ZNF296 ZNF3 ZNF30 ZNF300 ZNF302 ZNF304 ZNF311 ZNF316 ZNF317 ZNF318 ZNF319 ZNF32 ZNF320 ZNF322 ZNF324 ZNF324B ZNF326 ZNF329 ZNF331 ZNF333 ZNF334 ZNF335 ZNF337 ZNF33A ZNF33B ZNF34 ZNF341 ZNF343 ZNF345 ZNF346 ZNF347 ZNF35 ZNF350 ZNF354A ZNF354B ZNF354C ZNF358 ZNF362 ZNF365 ZNF366 ZNF367 ZNF37A ZNF382 ZNF383 ZNF384 ZNF385A ZNF385B ZNF385C ZNF385D ZNF391 ZNF394 ZNF395 ZNF396 ZNF397 ZNF398 ZNF404 ZNF407 ZNF408 ZNF41 ZNF410 ZNF414 ZNF415 ZNF416 ZNF417 ZNF418 ZNF419 ZNF420 ZNF423 ZNF425 ZNF426 ZNF428 ZNF429 ZNF43 ZNF430 ZNF431 ZNF432 ZNF433 ZNF436 ZNF438 ZNF439 ZNF44 ZNF440 ZNF441 ZNF442 ZNF443 ZNF444 ZNF445 ZNF446 ZNF449 ZNF45 ZNF451 ZNF454 ZNF460 ZNF461 ZNF462 ZNF467 ZNF468 ZNF469 ZNF470 ZNF471 ZNF473 ZNF474 ZNF479 ZNF48 ZNF480 ZNF483 ZNF484 ZNF485 ZNF486 ZNF487 ZNF488 ZNF490 ZNF491 ZNF492 ZNF493 ZNF496 ZNF497 ZNF500 ZNF501 ZNF502 ZNF503 ZNF506 ZNF507 ZNF510 ZNF511 ZNF512 ZNF512B ZNF513 ZNF514 ZNF516 ZNF517 ZNF518A ZNF518B ZNF519 ZNF521 ZNF524 ZNF525 ZNF526 ZNF527 ZNF528 ZNF529 ZNF530 ZNF532 ZNF534 ZNF536 ZNF540 ZNF541 ZNF543 ZNF544 ZNF546 ZNF547 ZNF548 ZNF549 ZNF550 ZNF551 ZNF552 ZNF554 ZNF555 ZNF556 ZNF557 ZNF558 ZNF559 ZNF560 ZNF561 ZNF562 ZNF563 ZNF564 ZNF565 ZNF566 ZNF567 ZNF568 ZNF569 ZNF57 ZNF570 ZNF571 ZNF572 ZNF573 ZNF574 ZNF575 ZNF576 ZNF577 ZNF578 ZNF579 ZNF580 ZNF581 ZNF582 ZNF583 ZNF584 ZNF585A ZNF585B ZNF586 ZNF587 ZNF587B ZNF589 ZNF592 ZNF594 ZNF595 ZNF596 ZNF597 ZNF598 ZNF599 ZNF600 ZNF605 ZNF606 ZNF607 ZNF608 ZNF609 ZNF610 ZNF611 ZNF613 ZNF614 ZNF615 ZNF616 ZNF618 ZNF619 ZNF620 ZNF621 ZNF623 ZNF624 ZNF625 ZNF626 ZNF627 ZNF628 ZNF629 ZNF630 ZNF639 ZNF641 ZNF644 ZNF646 ZNF648 ZNF649 ZNF652 ZNF653 ZNF654 ZNF655 ZNF658 ZNF66 ZNF660 ZNF662 ZNF664 ZNF665 ZNF667 ZNF668 ZNF669 ZNF670 ZNF671 ZNF672 ZNF674 ZNF675 ZNF676 ZNF677 ZNF678 ZNF679 ZNF680 ZNF681 ZNF682 ZNF683 ZNF684 ZNF687 ZNF688 ZNF689 ZNF69 ZNF691 ZNF692 ZNF695 ZNF696 ZNF697 ZNF699 ZNF7 ZNF70 ZNF700 ZNF701 ZNF703 ZNF704 ZNF705A ZNF705B ZNF705D ZNF705G ZNF706 ZNF707 ZNF708 ZNF709 ZNF71 ZNF710 ZNF711 ZNF713 ZNF714 ZNF716 ZNF717 ZNF718 ZNF721 ZNF724 ZNF726 ZNF727 ZNF728 ZNF729 ZNF730 ZNF732 ZNF735 ZNF736 ZNF737 ZNF74 ZNF740 ZNF746 ZNF747 ZNF749 ZNF750 ZNF75A ZNF75D ZNF76 ZNF761 ZNF763 ZNF764 ZNF765 ZNF766 ZNF768 ZNF77 ZNF770 ZNF771 ZNF772 ZNF773 ZNF774 ZNF775 ZNF776 ZNF777 ZNF778 ZNF780A ZNF780B ZNF782 ZNF783 ZNF784 ZNF785 ZNF786 ZNF787 ZNF789 ZNF79 ZNF790 ZNF791 ZNF792 ZNF793 ZNF799 ZNF8 ZNF80 ZNF800 ZNF804A ZNF804B ZNF805 ZNF808 ZNF81 ZNF813 ZNF814 ZNF816 ZNF821 ZNF823 ZNF827 ZNF829 ZNF83 ZNF830 ZNF831 ZNF835 ZNF836 ZNF837 ZNF84 ZNF841 ZNF843 ZNF844 ZNF845 ZNF846 ZNF85 ZNF850 ZNF852 ZNF853 ZNF860 ZNF865 ZNF875 ZNF878 ZNF879 ZNF880 ZNF883 ZNF888 ZNF891 ZNF90 ZNF91 ZNF92 ZNF93 ZNF98 ZNF99 ZSCAN1 ZSCAN10 ZSCAN12 ZSCAN16 ZSCAN18 ZSCAN2 ZSCAN20 ZSCAN21 ZSCAN22 ZSCAN23 ZSCAN25 ZSCAN26 ZSCAN29 ZSCAN30 ZSCAN31 ZSCAN32 ZSCAN4 ZSCAN5A ZSCAN5B ZSCAN5C ZSCAN9 ZUP1 ZXDA ZXDB ZXDC ZZZ3

Column: 12920_2024_2003_MOESM2_ESM.xlsx-Sheet2-TF
Genes (379): AHR AHRR AR ARGFX ARID2 ARID3A ARNT ATF2 ATF3 ATF4 ATF5 ATF6 ATG3 BACH1 BATF BCL11A BCL6 BHLHA15 BHLHE40 BHLHE41 BMAL1 CAMTA2 CDX2 CEBPA CEBPB CEBPD CEBPG CEBPZ CENPB CREB1 CREB3 CREB3L1 CREBL2 CREM CSRNP1 CTCF CTSB CUX1 CXXC1 DDIT3 DPRX DUX4 E2F1 E2F4 E2F6 EBF1 EEA1 EGR1 EGR2 EIF2AK3 ELF1 ELF4 ELK1 ELK4 EOMES EPAS1 ERG ERN1 ESR1 ESR2 ESRRB ETS1 ETS2 ETV4 EVX1 FIGLA FLI1 FLYWCH1 FOS FOSB FOSL1 FOSL2 FOXA1 FOXA2 FOXA3 FOXE1 FOXK1 FOXM1 FOXO1 FOXO3 FOXR1 GABPA GATA1 GATA2 GATA3 GATA4 GATA6 GLIS3 GLMP GRHL2 GTF2B GTF2IRD2 GZF1 HBP1 HHEX HIF1A HIVEP3 HLX HMBOX1 HMGN3 HNF4A HNF4G HOXA5 HOXB13 HOXB4 HSF1 IKZF1 IKZF2 IRF1 IRF2 IRF3 IRF4 IRF5 IRF8 IRF9 JDP2 JUN JUNB JUND KDM5B KLF1 KLF10 KLF13 KLF2 KLF3 KLF6 KLF9 KMT2A LEF1 LHX2 LYL1 MAF MAFB MAFG MAFK MAX MAZ MBD1 MBD2 MBD3 MBD4 MBNL2 MECOM MEF2A MEF2B MEF2C MEF2D MEIS1 MEIS2 MITF MLX MNX1 MSC MXD1 MXD4 MXI1 MYBL2 MYC MYNN MYOD1 MYOG NANOG NANOGP8 NCOA2 NCOA3 NEUROD2 NFATC1 NFATC2 NFATC3 NFE2 NFE2L1 NFE2L2 NFIB NFIC NFKB1 NFKB2 NFYA NR0B1 NR1H3 NR2F2 NR2F6 NR3C1 NR4A1 NR5A1 NR5A2 OTX2 PAX8 PBX1 PBX2 PBX3 PBX4 PDX1 PGR PKNOX1 POU1F1 POU2F2 POU5F1 PPARD PPARG PRDM1 PRDM5 PREB PROX1 PTF1A RAG1 RARG RAX2 RBPJ RBPJL RELA RELB REPIN1 REST RFX5 RFX6 RLF RORA RUNX1 RUNX2 RUNX3 RXRA RXRB SALL1 SALL4 SCML4 SETDB1 SIX2 SMAD1 SMAD3 SMAD4 SOX11 SOX13 SOX17 SOX2 SOX6 SOX9 SP1 SP100 SP140L SP2 SPI1 SPIB SPIC SREBF1 SRF SRY STAT1 STAT2 STAT3 STAT4 STAT5A STAT6 TAL1 TBP TBX3 TBX5 TCF21 TCF3 TCF4 TCF7 TCF7L2 TEAD1 TERF2 TFAP2A TFAP2C TFE3 TFEC TGIF2 THAP11 THAP6 THRA TP53 TP63 TPRX1 TRAFD1 TSC22D1 UBP1 USF1 USF2 VDR VEZF1 WT1 XBP1 YY1 ZBED1 ZBED2 ZBTB16 ZBTB2 ZBTB22 ZBTB32 ZBTB4 ZBTB42 ZBTB47 ZBTB7A ZC3H8 ZEB2 ZFPM1 ZFX ZKSCAN1 ZKSCAN3 ZNF114 ZNF117 ZNF143 ZNF174 ZNF175 ZNF177 ZNF200 ZNF205 ZNF217 ZNF219 ZNF24 ZNF263 ZNF266 ZNF275 ZNF276 ZNF281 ZNF304 ZNF316 ZNF318 ZNF320 ZNF331 ZNF333 ZNF33B ZNF346 ZNF366 ZNF384 ZNF385A ZNF394 ZNF410 ZNF432 ZNF438 ZNF441 ZNF486 ZNF500 ZNF503 ZNF534 ZNF547 ZNF550 ZNF554 ZNF556 ZNF559 ZNF562 ZNF581 ZNF584 ZNF587 ZNF589 ZNF616 ZNF639 ZNF641 ZNF644 ZNF646 ZNF655 ZNF668 ZNF672 ZNF676 ZNF697 ZNF699 ZNF70 ZNF703 ZNF705B ZNF705D ZNF706 ZNF710 ZNF716 ZNF729 ZNF740 ZNF750 ZNF75D ZNF774 ZNF778 ZNF800 ZNF804B ZNF805 ZNF83 ZNF836 ZNF841 ZNF875 ZNF98 ZSCAN29
